Source: Rummagene, which extracts columns of genes from supplementary tables. Genes are given as human symbols even where the study used another organism, and not in the table's order.

Genes (12): ALDH2, APOE, CDKAL1, FTO, GIPR, HECTD4, LPL, OAS1, POC5, PPARG, SLC39A8, UMOD
Column: 41598_2023_Article_46844.nxml--Gene
Caption: Since all the shared variations were single nucleotide variants (SNVs), the first intersection (Fig. **1**)  Provides the list of intersected variants' annotation along with relevant details about each oneHECTD4OAS1Intergenic variantSLC39A8UMODFTOPPARGPOC5LPLAPOEALDH2CDKAL1GIPR

Genes (14): ALDH2, APOE, CDKAL1, FTO, GIPR, HECTD4, LPL, OAS1, PDILT, POC5, PPARG, SLC39A8, TOMM40, UMOD
Column: 41598_2023_46844_MOESM4_ESM.xlsx-Supplementary_table_S1-Supplementary_table_S1_Annotation_Table_for_the_protein_coding_genes_from_STRING_DB
Caption: affect a total of 19 genes, 14 of which were protein coding (Supplementary Table **S1**)  Supplementary Information 4

Genes (54): ACAD10, ACSM2A, ACSM5, ALDH2, ANKDD1B, APOC1, APOC2, APOC4, APOE, BCAM, BRAP, CBLC, CDKAL1, CLPTM1, DMPK, DMWD, E2F3, EML2, FBXO46, FTO, GIPR, GP2, GPR4, HECTD4, INTS10, LPL, MAPKAPK5, MEIOSIN, MKRN2OS, NAA25, NECTIN2, NFKB1, OAS1, OAS2, OAS3, OPA3, PDILT, POC5, POLK, PPARG, PTPN11, QPCTL, RELB, RPGRIP1L, RPH3A, RPL6, SIX5, SLC39A8, SNRPD2, SYN2, TOMM40, TRAFD1, TSEN2, UMOD
Column: 41598_2023_46844_MOESM4_ESM.xlsx-Supplementary_table_S3-Unnamed_5; 41598_2023_46844_MOESM4_ESM.xlsx-Supplementary_table_S3-Unnamed_24
Caption: affect a total of 19 genes, 14 of which were protein coding (Supplementary Table **S1**)  Supplementary Information 4

Genes (9): APOE, CDKAL1, FTO, HECTD4, LPL, OAS1, PDILT, PPARG, SLC39A8
Column: 41598_2023_46844_MOESM4_ESM.xlsx-Supplementary_table_S4-Unnamed_4; 41598_2023_46844_MOESM4_ESM.xlsx-Supplementary_table_S5-Unnamed_4
Caption: affect a total of 19 genes, 14 of which were protein coding (Supplementary Table **S1**)  Supplementary Information 4

Paper: PMC10665412
